Paper: PMC7370880 (part 2 of 2)
Source: Rummagene, which extracts columns of genes from supplementary tables. Genes are given as human symbols even where the study used another organism, and not in the table's order.

Column: supp_gr.254987.119_Supplemental_Table_S6.xlsx-Supplemental_Table_S6A-Unnamed_3
Caption: Supplemental Material
Genes (300): TMEM178B, MED12L, CACNA1C, ASH1L, DYNC2I1, PRRC2C, ZC3H12C, PFKP, LMO7, BSN, ZFHX2, ZNF704, BRCA2, STXBP5, FAT4, CSMD2, PNISR, PCM1, HIVEP3, ANK2, ASXL3, CREBBP, TRIP11, MYCBP2, PREX2, ATM, SLC15A2, CLK1, ABCA1, NCOR2, NRXN3, SAFB2, CERS4, POU2F1, GRK3, CEP250, TET1, ANKRD12, FAT1, ZKSCAN8, YLPM1, AP1G2, ITPR1, EIF3A, ARK2C, DOCK9, ATF7IP, UNC80, RIMBP2, TSPYL2, DZANK1, PPP1R12A, HOOK3, FRYL, CIT, BPTF, CHD5, ZNF329, AUTS2, GOLGA4, KMT2D, TENM4, STX16, RBM33, CACNA2D1, PTPRD, ZC3H13, BRAF, SNRNP70, ATXN7, TET2, CD2AP, PLXNA4, MAP1B, TET3, PCNT, UBR4, TPR, SPTBN1, ZDBF2, NHS, CACNA1A, OGT, SLC8A1, UVSSA, TMEM145, TANC2, LUC7L3, HIVEP2, ZCCHC7, CEP97, ANKRD16, TCEAL6, NFAT5, SCN8A, MDM4, MDN1, DCLRE1C, CCDC88A, CELSR2, MYH10, UNC13A, AMOT, CDK5RAP2, TAF15, SYNE2, FBN2, MTX3, MAST4, ATP11A, LIN28B, GXYLT1, BAZ2B, TAOK1, APC, RUFY2, DYNC2H1, SLK, MGA, FAM13A, CNTRL, FAT3, SLC25A32, ARMCX4, UFL1, NEFM, SRRM2, HYCC2, ARHGAP26, PALM2AKAP2, RICTOR, ARHGEF12, ANK3, SCAI, EML6, DST, SPTAN1, SSH2, REV3L, SHISA7, RYR3, CEP350, BIRC6, XRN1, AGO3, CHD7, VPS13C, MYT1L, TNRC6B, PPP1R9A, MYO9A, CACNA1B, CARF, RC3H2, SETD1B, UBN2, NAV1, BDP1, SHANK2, COL12A1, DOCK3, GRIA2, KIAA1549L, THSD7A, SLC38A9, ZMYM6, PLEC, CHD6, ATXN1, HUWE1, ABCC5, MAP3K2, RGS17, CSPP1, HERC1, TSHZ3, SRGAP1, SMG1, KCNC2, TASOR, AMT, POLQ, CSMD3, RERE, UBR5, DMPK, SCN2A, ATRX, GUCY1A2, INO80D, JMJD1C, MED12, TNRC6A, ZFHX4, HECTD4, RSF1, PEAK1, KCNMA1, KALRN, TTC14, SLC18A2, NBEA, PCLO, SCN3A, NRXN1, PHIP, PRPF39, RIMS2, ZNF462, DICER1, UGGT2, CCBE1, POU2F2, ERCC6, WNK1, MYSM1, SREK1, RORB, ZKSCAN2, TENM2, NF1, DYNC1H1, EIF4G3, TCERG1, NKTR, UPF3B, NCOA6, LRP1, VCAN, RAPH1, CCDC112, KMT2C, THOC2, BAHCC1, HIRIP3, PNN, MBD6, EML5, GAD2, SPEN, ZFC3H1, CPLANE1, CHL1, AKAP13, CPEB4, NBEAL1, ZSCAN26, FAM199X, ZFHX3, HERC2, CACNA1E, NAV2, BOD1L1, PLEKHA6, UTRN, NEK1, CCDC88C, BLTP1, SYNE1, WDFY3, SLCO5A1, TENM1, SLC4A10, MYH9, KMT2A, MACF1, CDC42BPA, BRD4, ADAM22, SON, SLC25A27, AKAP9, SFI1, RIMS1, NEXMIF, RBM25, FAM184A, LENG8, TNIK, PHF20L1, VPS13D, ZBTB10, SZT2, RRBP1, DDX46, FAM227A, DNM3, LPP, FRY, DOCK4, GOLGB1, IGF1R, SATB2, PLEKHA1, LRRCC1, TRRAP, SRSF5, MYO5A, SEC24A, PHC3

Column: supp_gr.254987.119_Supplemental_Table_S6.xlsx-Supplemental_Table_S6A-Unnamed_5
Caption: Supplemental Material
Genes (297): HNRNPA3, SAFB2, ABTB1, AOPEP, EMC2, MAPK1IP1L, DIMT1, CNOT2, CCAR1, AMY2B, TBCE, SLC75A1, TSHZ3, TRIP6, DYNC2I1, ZNF692, ZEB2, TYW5, EGR1, TPP1, TAF15, PRCP, CLK4, CENPE, UGGT2, CAPRIN2, RBIS, TMEM150A, DMPK, SCP2, DLD, ENTR1, COX6C, FKBP14, GNL2, BMS1, TIAL1, SSBP1, MCTS1, CCDC142, SIRT7, CETN3, NPR2, NAA38, ROCK1, THOC1, LAMB1, C5orf34, CHUK, COL11A1, APPL2, ABRACL, MTX3, BCL6, NDUFAF4, ARMCX3, TPM2, CEP290, HDIP1, WSB1, ABCC5, CDC7, CEP95, SNAPC4, TXNIP, PFDN4, ANXA6, TMX3, SUMO1, CTNS, PTPRD, CNOT4, OGT, ADCK5, GXYLT1, PLEKHA1, IFT25, TIMM21, RUFY2, CNN2, DPP7, COL18A1, MAT2A, NPY, MXRA8, HMGN5, SREK1, ZNF354A, DUSP11, ZFP36L1, SFT2D3, LEPR, EIF3A, CDC14A, NXF1, SLC25A24, PHF21B, MFAP4, ORC4, PHF20L1, RBM39, KCNAB3, NFAT5, H2AZ1, SHARPIN, SIAH1, LGALS1, RBM12B, ARGLU1, CELF2, SYPL1, ZNF281, TEX9, SMC3, LPP, CYB5R1, CC2D1B, SRSF7, AP1G2, PNISR, HMGB2, ATP11C, TRIM13, VWA5A, SMC1A, CEP70, MPHOSPH6, ANP32B, RORB, CHCHD7, NUCLEOLIN, RPS20, CLN3, RNPC3, MAP4K2, AKAP8L, SF3B1, KIN, COX20, COL9A3, SFR1, ZFC3H1, BET1, HAUS3, TMEM161B, ATAD1, HMGN3, DDX5, SLC25A37, TIA1, BTF3L4, LUC7L3, UBE2L6, CWC27, PTPRK, SLIRP, MAGOHB, MYO1B, SPOP, KHDC4, NEUROD6, CNTRL, HLTF, MTF2, BEX4, PRDM8, ZNF280C, RSRC2, SNRNP48, COL1A1, TBR1, GLS, SLC1A5, PLOD2, PLAGL1, TARDBP, TTC14, ZC3H8, CCNL2, RBM25, HNRNPM, UIMC1, SRSF1, ZRANB2, MRGBP, HNRNPDL, VCAN, LCA5, AP3M1, AMT, FANCG, PHIP, ANKZF1, RAVER1, B2M, AKAP8, RWDD3, LRRC45, TRMT11, COL4A1, SARNP, CEP250, SLC20A1, RAD51AP1, EIF5B, SVIL, FRA10AC1, C1orf115, LAMA1, MIIP, TCERG1, SLC50A1, UBA6, ARHGAP18, HNRNPH1, SLTM, MED12, PRPF39, NEUROD1, KDM5B, TRMU, NR4A2, MKI67, GUF1, RSBN1L, RECK, NASP, KRIT1, CCDC66, RCCD1, TP53, RSU1, LIME1, PAN3, RGL2, CAV1, ZMYM6, CCDC57, SSB, LYAR, PNN, EGFL7, TAF1D, EPHA7, CREBZF, SMC5, CCNC, CCBE1, TFRC, THBS3, RNFT1, LENG8, NCAPG, TFPI, ZC3H7A, UPF3B, HPS1, CLK1, PLS3, TSPYL2, CTSS, CIZ1, DCN, PRPF38B, PTPN2, KIF20B, CRLS1, RBM5, FUBP3, COL6A1, PAXBP1, EML5, MYEF2, HDAC10, MYO19, IGF2BP2, PCMTD1, XPO1, HNRNPA1, ZCCHC10, SFXN2, MIER3, RPS6KB2, GPATCH4, CCNL1, CRTC2, PNPT1, PML, PANK4, SRSF10, SLC18B1, POLR2A, SRSF5, RBM28, GRIA2, ANKRD16, HNRNPA2B1

Column: supp_gr.254987.119_Supplemental_Table_S6.xlsx-Supplemental_Table_S6A-Unnamed_7
Caption: Supplemental Material
Genes (299): SMC4, HMMR, CDCA3, PRKD3, ZUP1, CKAP2, LIMA1, CAAP1, CKS1B, COL4A1, DBF4, LUC7L3, CCDC28A, MOB3B, PIMREG, NUSAP1, HIF3A, DLK1, RSPO3, TBC1D31, MFAP4, FBXO5, KIF18B, EEF1B2, LAMA1, TBR1, RBIS, GLIPR2, TAF15, ECT2, NEUROD6, HNRNPDL, ZNF182, CD24, PBK, EBF2, ANAPC13, H1-0, HNRNPA1, KIAA0586, CCDC66, NEUROG2, ALDH18A1, MBTD1, ZHX2, BEX4, PHACTR4, CEP70, CAND2, CCNA2, TIA1, CENPE, SPAG5, RAI14, FGFBP3, RECK, TPM4, SERTAD3, BRCA1, NFIA, CCNB2, CYB5R1, TPX2, GPD1, POU3F2, ESCO2, MMP11, ARHGAP11B, RPS6, VEGFA, TXNIP, PCGF1, DUS4L, SPDL1, TAF7, KIF18A, POU3F3, NCAPG, NEUROD1, MAGOHB, ZFAND6, SPIDR, RBMS2, TRMT2B, COL11A1, RPS27A, C14orf93, H3-3B, SOX4, NUDT21, MRPL32, TP53INP1, INSM1, CDCA2, EIF4EBP1, SNRNP48, ESPL1, SERPINH1, WSB1, MAP2K6, PDLIM3, MAGOH, CDKN1B, CDKN1C, CENPA, NRP1, DEPDC1, MPHOSPH6, AIM2, GINS3, KIF22, C18orf54, CDC25C, STIL, CDCA8, H1-10, COX20, NONO, CNTN2, PCLAF, PHIP, CCNG2, APOD, RNF182, XPA, RBM4B, ASPM, NEIL3, NTAN1, FOXM1, RPL13, MIS18BP1, ERICH1, GPX8, SMARCE1, BUB1, HLTF, ANP32B, SHCBP1, PHLDB2, REC8, LTBP1, PHF21B, LSM5, CECR2, NDC80, KIF2C, PAIP2, MKI67, EFCAB7, HMGN2, SERINC2, ATF4, TFPI, CCNB1, DDIT3, UBE2C, CDC20, SEMA3C, BIRC5, WNT5B, PML, CPAP, EOMES, NCAPD2, ST6GAL1, GSTM2, KIF14, CDCA5, UIMC1, CDC7, SEPTIN10, ZNF217, NHLH2, GMNN, CENPF, RBP1, MDK, NEUROD4, NSA2, PTX3, NES, CENPN, DEPDC1B, MTHFD2, POLE2, DLGAP5, RPL22L1, CCHCR1, NHSL1, SRSF6, ZNF250, CALD1, TOP2A, STAT1, TGFBR1, PRCP, MELK, FOXG1, ACTR6, RCOR2, ROCK1, KIF11, TROAP, EMX2, CAV1, SKA1, ID2, EZH2, MCM7, PRC1, FAM227A, COL4A6, CCN1, ANLN, NPM1, FEZF2, RCN3, IGFBPL1, CENPV, SOX11, OIP5, DHX40, SPC24, RNF122, CEP97, BET1, HNRNPH3, NT5DC2, TAF1D, KIF23, GAS2L3, BBS10, CIRSR, ANAPC10, PALMD, CCDC91, TFAP2C, SKIDA1, TEAD2, ZNF35, SKA3, ZNF69, THOC6, IER5, TRIM59, PSRC1, DDAH2, PCGF6, PLK1, MYT1, TTK, TMEM123, KIF15, HMGB2, VIM, IGFBP3, KNSTRN, NASP, RASSF4, RSRC2, ZEB2, KANSL1L, CSPP1, ATAD2, CDK1, FRMD4B, CCDC138, CCDC77, SLTM, GREB1, NDE1, HPS1, FBXO32, NEUROD2, VEPH1, HBP1, TMEM177, RPL23, ZNF606, ARHGEF39, DCT, NUF2, SKA2, RBM10, CKAP2L, MEST, LRRC17, DPP7, DSCC1, IGF2BP1, NID1, PLOD2, CELSR1, TP53, MIX23, ZNF462, KIF20A, SPC25

Column: supp_gr.254987.119_Supplemental_Table_S6.xlsx-Supplemental_Table_S6A-Unnamed_9
Caption: Supplemental Material
Genes (300): TRAIP, HYAL2, HES6, ANKRD44, CCDC142, NRP2, PBX3, ISLR2, CLASRP, TTC14, TUBA1A, INSM1, ZNF711, EFNB2, DPYSL3, CNTRL, YBX1, KAT6A, KLF11, CELSR1, NID1, AMY2B, CCDC120, KDM1B, ARMC10, MCM5, LIX1L, SCN3A, BACH2, LDLRAD3, SRRM4, FLNB, TUBB, COL11A1, GMIP, BHLHE22, NEXMIF, CCND2, PRRC1, COL16A1, ZFP90, CIRBP, ATAD2B, MCM6, NFIB, USP49, RBM33, EPHB2, COL1A1, COL1A2, SAMD14, TIA1, MAP4K4, GPR85, SZT2, CCBE1, VAV2, BRD3, CRACD, CELSR3, BCL11B, KMT5C, SETBP1, PNISR, CHL1, NPAS3, NEUROD1, PNPLA3, FRMD4B, SOX12, MARCKSL1, FLNA, SEMA4G, APC2, LCA5, BMP1, CDK4, HUNK, MED12, WDR90, CPSF4, PPP1R14C, MSI1, ADAMTS10, CDON, CCDC112, BZW2, TET1, VASH1, SLC44A5, CEP70, TBC1D16, MN1, MCM7, THBS3, DCX, PTK7, AKAP8, NYNRIN, DCC, DPYSL5, ZNF821, MATCAP1, SOCS2, BACH1, FABP7, MYCL, RND3, AGBL5, FNBP1L, G2E3, MASP1, MBTD1, KIF26A, PIK3C2B, TUBB2B, TMEM229B, CLMP, CD276, FAT4, CDC25B, DUSP11, EHMT1, ZNF292, HYCC1, USP42, APCDD1, CELF3, PLXNA3, HPS1, LSS, ATAT1, HOOK2, WSB1, TOX3, FAM76B, TRIOBP, SBK1, SLC29A4, SNAPC4, DLX1, FRMD4A, SRGAP1, RGS11, TTC28, SEMA6C, LAMB1, RIMKLB, LMNB1, GLRA2, NCAPD2, REV3L, SLC16A2, FNIP2, LRP8, SYNE2, DOCK7, RAB3D, NASP, CEP170, FABP5, IGSF3, F2R, MACROH2A2, CRMP1, JPT1, LIN7C, TRAF4, AFAP1, ZNRF2, NREP, SLA, SMC2, RELN, GNG2, NEUROD6, ZNF362, QSER1, TET2, SOX4, CEMIP2, CDK5RAP3, ZNF282, NFYA, STK38, ZBTB6, AIF1L, CEP192, ZNF608, IDH1, KMT2D, ST8SIA4, KIF21B, VWA5A, LENG8, RAC3, MDN1, ASXL3, TMEM131L, VCAN, ZNF692, COL6A1, AGRN, KCTD15, COL4A1, CASP3, CARMIL3, SPAG5, MAPK7, RPS6KB2, USP3, ZNF462, MARCHF4, PHF21B, MTCL2, DENND6B, ODF2, RFX3, SLC75A1, NR2F2, ROBO1, CDH4, DCHS1, MIIP, FAM193B, NCKAP5L, SH3PXD2B, CCDC57, TUBB3, FUS, MEX3D, COL4A2, FAT1, DDAH2, MARCHF9, RYR3, DACT1, ZBTB34, SFRP1, PDE7A, NES, MICAL1, CEP164, HNRNPDL, TSPAN6, NAV1, ZNF518B, CDC7, ZFTA, POU2F1, ROBO3, PRPF39, NOTCH3, SESTD1, FAM107B, CASP2, EBF4, BTBD7, SMPD4, ZKSCAN2, TENM2, HIC2, DOK4, MYO19, LRRC45, CDHR1, ELOVL2, NFIA, SOX11, ZNF436, ZBTB5, PCSK5, RAI14, ZNF704, CDKN1C, STMN1, MEX3B, PKN1, CACNG4, MYO16, MSANTD2, MYT1, MARCKS, KDM2B, SATB2, DPYSL2, RUNX1T1, COL12A1, LIME1, HDAC7, PLXNA4, CD24, COL6A2, PTMA, MTSS1, KIAA1549, SHKBP1, CILK1, PAFAH1B3, DCAF15

Column: supp_gr.254987.119_Supplemental_Table_S6.xlsx-Supplemental_Table_S6A-Unnamed_11
Caption: Supplemental Material
Genes (300): MAGT1, FBXL7, UGGT2, GGCX, PXDN, APOD, NSMCE1, MEGF6, AASDH, HAGHL, TNS3, LENG8, ARPC1B, SLC75A1, PLTP, COL9A3, COL11A1, CALD1, NAB2, COL27A1, KREMEN1, TGFB1I1, COL9A2, IGFBP3, MDFIC, NENF, POGLUT3, CSAD, HBZ, TCN2, ELOVL1, ARHGEF17, RXRA, TYK2, AKAP12, TNC, HBG2, IL11RA, S1PR3, PGAP3, RECK, VWA5A, WASF2, IGSF3, MXRA8, PLAG1, PDGFC, CHMP2A, VCL, PLCD1, GUSB, MYL12A, SLC4A1, SLC2A3, OLFML3, F11R, XRCC4, BMP7, SLC9A8, SERPINB6, MDM4, CCBE1, ID1, CXCL12, RIN2, TIMP3, VEPH1, RBM41, PRICKLE1, LIFR, ITM2A, TSKU, SHLD2, TAGLN, MFAP4, ANXA5, IQGAP1, FSTL1, LXN, MTRR, CRTAP, IFITM1, TMEM209, CIRSR, LTBP1, MMAA, AEBP1, COL6A1, PHLDB2, CCN1, THBS1, COL18A1, DCN, PARVA, PPP1R3B, CTHRC1, HEY2, ARHGDIB, HSD17B7, SIX5, LGALS1, CCND3, FURIN, LHFPL6, FLNA, LIME1, ZFP36L2, H6PD, AOPEP, RFLNB, CREBZF, RAB34, SLC40A1, CNN2, ATP7A, OAF, WLS, DSEL, WNT3, TMTC1, SEMA3F, UTRN, PDLIM1, ZFHX3, SLC25A24, GLIPR2, CEP95, CHST14, RNF6, STT3A, WDR53, PMP22, ABRACL, SERPINH1, SDK1, CDH11, SEMA3A, ANGPTL2, LAMA5, SHC1, PALM2AKAP2, PLEKHA1, S100A10, KCTD12, GSN, PENK, MLF1, MAP3K3, EPCAM, COL5A2, PLK2, APOE, FADS3, COL3A1, CRABP1, SLC25A37, FKBP10, EFEMP2, TNFRSF1A, RCN3, ANXA7, SCRN3, CGNL1, MAN2A1, MFSD8, SPATS2L, OSTF1, ASAP3, LOX, PDGFRB, LRIG3, SVIL, SPINT2, TARBP1, FAM174B, ADCK5, WSB1, SCAI, JOSD2, COL1A1, RHBDD1, PLXDC2, MMP2, DENND6B, SCUBE3, GREB1, CPXM1, CEP152, RNFT1, TUBB6, GPR108, ANTXR1, ALCAM, HIPK3, OMA1, FANCC, TTC14, RNPC3, SLC43A3, EPHB4, C1QTNF6, HBE1, RCCD1, ESYT1, SELENOP, MYH9, ANXA6, BCAT2, TPM2, PRSS23, FAM114A1, COL6A2, TPM1, SPEG, ANTXR2, BICC1, S1PR2, HMBS, IGFBP4, S100A11, SERPINE2, TRIL, LOXL3, GATM, TFPI, PCSK5, POLK, MYBL1, RTKN, CDO1, ERBB2, CAST, PNISR, MYO1C, ENTPD1, RAB24, CXCL14, ARAP1, WDR90, LAMB1, EFNA4, JAG2, COL9A1, HAPLN1, FMNL3, ACKR3, SNX9, IQCC, FAM117A, FBLIM1, STX4, PTBP3, GFPT2, CEP57L1, CSRP1, COL16A1, CMTM3, NPR3, ID3, EPS8, CSGALNACT2, ALKBH4, ANKRD16, SRD5A3, CHPF2, NECAP2, COL4A2, SEMA3C, LPP, PTPN14, ZGPAT, RRBP1, PCDH7, CRISPLD1, MBNL2, ADAMTS10, FKBP9, ADAMTS9, LRRC17, NID1, TLN1, ANXA2, FARP1, FRMD6, COL1A2, COL12A1, DPM3, SULF2, RASL11B, METTL4, LMNA, SPARC, CDK5RAP1, SDC2, MAF, CLU, CDC42EP1, FBN2, NFATC4, APPL2

Column: supp_gr.254987.119_Supplemental_Table_S6.xlsx-Supplemental_Table_S6A-Unnamed_13
Caption: Supplemental Material
Genes (298): CDCA4, METTL23, EMX1, ORMDL1, SLC25A39, DCTD, AP1S1, TMEM60, EMD, TRAF2, AURKB, TMEM97, C1QTNF6, RPA3, TTYH2, SLC35B2, NR2F6, GCAT, GNG5, RFC4, MAPKAPK2, RPL13, ANAPC10, HES5, TCN2, BTG2, CDK1, PGK1, BBLN, DPM2, GPX3, LCMT2, PSMB3, TMEM98, SHMT1, ASF1B, TPST2, SF3B4, CNPY2, PIN1, PPP1R14B, FAM174A, MAP2K1, GRTP1, B9D2, RPL37A, MTMR14, ID3, ATP6V1F, CISH, TAF10, KLHL22, MED29, DYNLRB1, ITM2C, C9orf85, LRRC14, OSTC, APEX2, DNPH1, MOB2, TRIP6, NME4, TAMM41, RPL18A, HROB, CD320, GFOD2, ABTB2, TSEN34, UBE2S, OIP5, RBBP4, YIF1B, SERTAD3, PSMB1, GAS1, HSPE1, EIF5AL1, DHRS7B, NME6, SMPD1, RPL6, MRPS21, NUP62, CHCHD2, CDC42EP4, RPS20, GNA12, GSN, NUP43, SNRPE, TM2D1, MGST3, CYC1, TMEM106C, YRDC, MID1, PHGDH, PNP, PPDPF, METRN, CNIH2, CTHRC1, MEST, OAF, CORO1A, PHB1, BCKDHA, PRDX3, APBA3, CCND3, SLIRP, CDK2AP2, C14orf119, DDR1, RAB40C, SCRN2, C6orf47, TMEM129, DHX32, ABHD4, COL1A1, COMMD9, SNAPC2, LMO1, IER5L, EPDR1, BCL10, RPL22L1, FARS2, EHD1, GLRX, INO80E, MED22, ZNF213, XRCC2, POLD2, PSMA5, WDR45B, AKR7A2, LYZ, RPP38, DCT, GATAD1, GINS2, NINJ1, NKIRAS2, MAD2L1, CUTA, GSTM4, SNU13, ATP6V0B, FTSJ1, RNF166, SDF2L1, JOSD1, TMEM115, NDUFA7, HYAL2, TEAD2, TUBA1B, GSS, ANGPTL2, RPL3, C19orf25, ELOVL1, EGLN3, CDK4, RAD1, AP5S1, STARD3NL, SMIM7, PPP1R35, RPL29, SLC17A7, YIF1A, SIX5, MCRS1, TMEM205, AK4, ZNF593, XBP1, EMC4, DCN, WNT7B, PYCR2, PSMD5, MXD3, KAT8, ATP6V0E1, LARS2, TMEM185A, LSM3, PGP, MAF1, C1orf122, ISCA2, RFX2, CENPA, LOX, VDAC3, TMEM42, NSMCE1, TAF6L, JOSD2, ZMAT5, EIF3I, NEK6, KLF10, GET3, LAMTOR1, SPRY1, CCNB1, PPP1CA, MGME1, SNX9, C1orf174, CHTF8, SHLD1, TIMM22, ZFYVE21, FBXL15, PAQR4, POLR2C, YARS2, ATOX1, IFT27, UBE2C, RPSA, KRT10, LGALS1, TOMM5, SPG21, LRRC41, RPS11, DIPK1B, KLHL25, ERI3, SMUG1, SHISA2, CD151, SLC25A10, PEF1, COX6C, SLC25A38, HRAS, ZNHIT3, CD63, SMO, DTX2, STOM, GNB2, FAM89B, NARS2, FRMD8, ABHD17A, ETHE1, TMEM258, NDUFB6, PDK3, MANF, EMG1, MRPL12, DOLK, NUBP2, PIGX, PSKH1, IER2, SNRPC, NXT1, NUDT5, PYCR1, ERBB2, ACD, MED21, DENND2A, DUSP14, MED27, ITGB3BP, BRI3, DNAL4, CXXC5, CCDC51, TMEM70, UNC119, SACK1D, CRADD, RPS27L, ANAPC11, DMRTA2, USB1, MFNG, DPM3, TMED2, ABHD8, INTS15, NDUFA12

Column: supp_gr.254987.119_Supplemental_Table_S6.xlsx-Supplemental_Table_S6A-Unnamed_15
Caption: Supplemental Material
Genes (298): DPY19L4, NDUFA11, PSMB10, ZFHX3, SULF2, GCAT, FAM241B, RPLP0, LARS2, C19orf25, RPS15, RABGGTA, PRXL2B, MMP15, SIL1, TMED1, SESN3, TUSC1, PSMB3, PDPR, PTCH1, UBAC1, NTMT1, SHC3, SAYSD1, MT3, B9D2, RIT2, KLHL3, TST, NDUFB8, PMF1, ZCCHC18, SLC25A33, PCSK1N, RIPOR2, PSAT1, POLR2E, RASGRF2, NELFB, NPTXR, JRK, SYT3, IL17RD, SYT13, ZIC1, TMEM222, PGP, ACOT7, HMBOX1, VWA5A, AMER2, FGFRL1, OLIG1, ABTB2, MYL6B, TBC1D16, AIF1L, CHURC1, MXD4, TMEM91, NIT2, TMEM130, GFRA1, DRG1, DENND2A, NIF3L1, AIP, TMEM9, MRRF, GPR153, SASH1, NEFL, DPM3, UQCRQ, MPST, PEG10, ECSIT, NKIRAS2, FBLL1, PSMB5, DEDD2, CA10, DCTN3, FKRP, MAP1LC3A, MTMR9, PCDH11Y, TRAF2, CHCHD10, NAT9, CCDC85C, ZNF423, TPGS1, TCF7L2, UNC45A, MIEN1, C1QTNF4, TMEM160, ATOX1, H2AZ2, RIMS3, MCRS1, CIAO2A, KLHDC8A, HSPBP1, ELOF1, JAGN1, RAB40C, NHP2, ZNF780B, ZNF668, HSPE1, CDHR1, ALDOC, CIB2, UQCR11, TMEM42, CHRNA4, ARL1, RGS10, SLC39A3, CD83, TRIQK, NKAIN4, RNF187, RPL41, CYC1, ASTN2, CDK5RAP1, C1orf174, NAP1L5, MFGE8, MRPS18A, RPS18, KCNAB2, GALK1, MRPL14, NRSN2, IBA57, GPX1, XPNPEP3, TRIL, GRM3, FXYD7, ABHD17A, XYLT1, PIM3, TBC1D9B, DDOST, H2AX, NT5M, URGCP, GPX4, TOR1A, SNRPB, MVK, BID, GET1, SMUG1, PTRHD1, POFUT1, LRRC61, WDR6, ANAPC15, PARK7, GH2, KIAA0930, CD320, TMEM209, DNAJB14, MPDU1, PRKRA, POLR2D, ABL2, PGAP4, CIT, ZNF536, ZNF438, MRPL13, ATP6V1F, CHCHD5, TTBK1, IRF2BPL, S100PBP, MRPL10, GATD3, CALB2, SORD, DHRS13, PTPRN, TUBB4B, TMEM219, DOK6, RSL24D1, SNX29, MOCS3, RPL37A, COMMD5, SLC9A7, NWD1, NUDT14, CELF6, NSMCE1, SLC1A6, TIMM17B, COX5B, NR2C2, ADCK2, CHST1, GINS2, TMEM192, ZNHIT3, TMEM121, RPS19, MGAT5, DLK1, GLRX3, SLC25A38, JUND, KCNH2, MUL1, ITGB8, PARD3B, NDN, NDUFA7, ZFAND2A, ATP5PO, DHPS, FAM217B, PPP1R8, MGST3, SLC12A5, SOCS4, DYNC2I2, NELL1, DUSP4, DZANK1, DIPK1B, GABARAPL2, TSEN2, ZDBF2, DTD1, B4GALT7, ZNF618, CEP85L, PCDH17, LAGE3, ARMC7, TTF2, GFOD2, NOVA1, SOX3, DEXI, CHID1, UQCR10, MICOS13, BOP1, METRN, ANAPC11, RPS14, CHCHD6, SLC25A29, ZNRD2, C7orf25, FBXL18, NADK, RAC3, ADSL, NHS, AP2S1, SLX9, GTF3A, MGAT3, SLC36A4, VSTM2L, RPL35, MRPL28, BTBD17, SLC35B2, SERGEF, MRPL54, NDUFS8, ABHD8, ASRGL1, COA8, APOE, GUK1, LAMTOR1, GORASP1, PARVA, UFC1, NTNG1, MBP, UHMK1, BAP1, PHETA1, MAPK8IP1

Column: supp_gr.254987.119_Supplemental_Table_S6.xlsx-Supplemental_Table_S6A-Unnamed_17
Caption: Supplemental Material
Genes (299): SEMA4A, LDAF1, ACTG1, SLC1A3, CTSS, ATP1B2, GABBR2, RPUSD3, ATG9B, PLEKHA2, SYT1, ZDHHC2, SIL1, ADCY1, CAMK4, ABHD3, HSD17B7, PNPLA6, APOE, RABGGTA, FAM217B, ADRA2A, CSF1R, MCRS1, CHRNA4, SYT13, ADAM23, ENTPD4, PDE8B, PLK3, SFXN5, PCBD1, HTR2A, ANXA11, ARG2, SLC25A29, PGAP3, NPL, HSPA2, SLC2A3, CHST1, LSM11, C1QTNF4, AK4, RASGRF2, SPRN, DRC9, TCTA, PER3, MALSU1, PIGV, XRCC4, ME3, MGLL, CX3CR1, CRY2, NQO2, ARRDC4, PGAP4, SLC16A1, OTULINL, PLLP, PRKAB2, FGFRL1, PSMB10, TASP1, POP5, KCNH2, CD68, CIB1, EPM2A, GARNL3, GFAP, RGS10, TMOD1, MVK, SNX8, RAMAC, PIM3, SLC5A5, ZNHIT2, ST6GALNAC6, SHLD1, SLC16A14, WDR90, NDUFAF8, ARHGEF19, FBXL15, SLC17A7, RAMP1, AHCY, STX4, MID1, GAD1, NDUFA11, ABAT, PSENEN, SMAD9, EPS8L1, PAQR8, KCTD7, PEX5L, KLHDC8A, CYSTM1, FAM81A, RASSF1, UCK1, C1orf122, SERPINB1, CHST2, POC1A, S100A6, FADS3, KLF10, PHYHIP, NDRG4, CMTM4, NFS1, TRMT61A, CCDC85B, FAM149A, FOSB, HAGHL, LRRC23, ADCY7, MARS2, EDNRB, GDPD2, TRPM4, MGAT4B, FAM219A, MYORG, DNAJB14, FASN, RWDD2A, DNAJC27, RBM43, SSX2IP, AGAP2, LDLR, CD83, LRRC3B, SNX25, PITPNM1, PLD3, CORO2A, COQ7, SERTAD1, KCNJ10, MBP, CYB5D1, GSN, BRAT1, STAG3, ANKRD42, MLC1, ACSL4, HAPLN1, BAALC, LAMP5, XYLT1, DGKH, TMEM268, RFLNB, TADA2B, NSMF, S100B, SPP1, FAAH, ARHGAP26, INTS12, PGP, ADD3, TMEM160, SLC9A7, RASD1, PBX4, DHRS7, SYNGR1, PPP1R3C, TM6SF1, HES5, SLC1A6, PLD2, TYROBP, KDM8, TRIL, C2orf81, THY1, NRSN1, NWD1, C1QC, METRN, ADCYAP1R1, SPRYD3, NPTXR, CPXM1, TNIP2, REM2, PGBD5, GPR153, PLXDC2, IDE, CDHR1, SYNM, KCNAB2, HEXB, SPRING1, CPNE6, SASH1, ZBTB40, TSPAN4, MTMR11, CPE, PLEKHB1, GUSB, HEXD, PLXDC1, WFS1, SLC24A2, SPEG, SERPINE2, EMC9, SLC37A4, PC, STAT3, WDR6, RFX4, CRYL1, DNAJC4, TIMP2, FNDC5, PCSK1N, CFAP90, RAP1GAP2, CDC42EP2, STX1A, ACTR3B, FAM181A, CNTN1, CPNE2, SLC35B2, PRADC1, NELL1, P2RY12, MVD, SLC2A6, RIMS3, CSDC2, BOLA1, TMEM91, S100A16, CLSTN3, S100A13, SHROOM1, KRT10, LGMN, NCKIPSD, BBLN, LIN7B, CAMKK1, ATP1A1, NR2F6, CCNYL1, PAFAH2, BCAN, SLC26A6, ASRGL1, JUNB, TSPAN2, ATP1B1, DZANK1, RAB36, PRRT3, ANKRD35, BMPR1B, SLC12A5, P2RY13, OLIG1, HADHB, PSD, MTG1, CYB561, SLC25A10, GNG7, CDKL2, SEMA3E, TEDC1, MAP2K1, KCNH8, C11orf87, DEAF1, METRNL, FBXO31, CISD3, ATP13A4, CCDC74B, HECW2, IL33

Column: supp_gr.254987.119_Supplemental_Table_S6.xlsx-Supplemental_Table_S6A-Unnamed_19
Caption: Supplemental Material
Genes (298): NFE2L2, GATM, SLC35G2, SERPINE2, DLK1, NKAIN4, RGS2, STEAP2, UCP2, CTSS, NXN, C1GALT1C1, ANXA5, COMMD6, RNF7, HADH, BET1, IFRD1, SMOX, ADI1, NDUFC1, RNASE4, CGRRF1, SBDS, IL33, ATP5MJ, SCG2, ACOT13, SMIM12, ZFYVE21, SLC25A33, STRIP2, PLEKHG1, PSMD10, ACSL3, NDUFB8, CST3, S100A6, DNAJC3, SPARC, F3, PLEKHB1, NDUFA1, ACYP2, SMIM26, CDC37L1, HEXB, PSAT1, HAX1, C1QC, CPQ, ACYP1, NDUFAF8, RND2, C1QA, S100A13, LAP3, IFTAP, RGS10, PSPH, VMP1, FUNDC1, SMIM20, ATP5PD, DNAJA4, RGS16, CSTB, P4HA1, FBXO33, CCDC28A, SERTAD1, PPP1R3C, PHOSPHO2, GADD45B, CABP7, PEG10, FAM107A, AUH, TMEM126B, PRXL2A, NDUFA11, NDUFAF5, GFAP, TREM2, HSPE1, SCRN3, SNRNP25, MMUT, TST, ST3GAL6, RPL22L1, MT2A, HIBCH, TYROBP, HSPA4L, CXCL14, HSPH1, TRIQK, LY86, EPHX2, CHORDC1, HSP90AA1, HSPA1B, BCAP29, RNF13, APOE, HSDL2, MANF, LIPG, HPRT1, KLF10, CD63, COX7A2, HAGH, EZR, QDPR, ANXA11, NUDT5, B3GNT2, CD83, RIN2, OST4, NDUFB6, MRPL14, PRSS23, SAT1, PAQR8, LDHB, EIF5A2, ECRG4, PDCD6, ADHFE1, ALDOC, ZNF180, NPTX2, TNFRSF1A, TCN2, NHERF1, COXFA4, FOSB, TNS3, SPP1, KIF5A, S100A16, AHSA1, COX14, MID1, MED21, PREX2, NDUFS8, MFSD2A, CYSTM1, PDP1, PDCD10, MT1X, OAF, APOD, SNX1, ABHD3, UQCRQ, EPS8L1, CHCHD2, TMED3, MRPL48, POP5, HDHD2, PDLIM2, TSC22D4, CSRP1, BCOR, SERPINB9, COA6, PNPLA2, ETFRF1, PON2, ID3, PLOD1, MLC1, STIP1, BTBD17, PNP, ETFA, COQ10B, CALB2, GLUL, CLU, SDF2, CHMP2A, YARS2, CREM, MAVS, ATP5MF, RPS21, SGK1, ADK, PRDX6, CRYAB, SLC2A1, MRPS16, SUCLG1, TSC22D3, MT3, HSP90B1, RASD1, NDUFB9, DIO2, CHPT1, ANLN, COX4I1, S100B, ARLN, SMIM15, HAPLN1, CCNF, MPC2, MGME1, MBP, HOPX, RIT2, GABARAPL2, YIPF4, GSTM3, TMEM47, KIF1C, CROT, MTRFR, CREG1, TM6SF1, METRNL, MTLN, ZNHIT3, TMEM70, SELENOP, DPM3, RNF14, TMT1A, BCAP31, OCIAD2, DNAJC15, SLC17A6, CLN5, ECI1, CPE, NEK7, PDIA3, FZD2, NDUFB5, PPA2, NQO2, FUCA2, GNG11, SDF2L1, NDUFB2, RWDD2A, MRPL46, RAMP1, TIMM8B, CIB1, PRKG2, GPT2, ASRGL1, SCRG1, GSKIP, UQCR10, HEBP1, C1QB, BPHL, NTAQ1, PGP, HTRA1, RHEB, GGH, PLP1, KCNJ10, CAB39L, HSPA5, NXT2, NDUFB3, MCFD2, PDLIM4, CYB5D2, PDIA6, MRPL36, BAALC, UBL3, CRELD2, FAM174A, SMPDL3A, HIBADH, SEC11C, NDE1, SUCLG2, C19orf25, FKBP5, ZBTB1, BLVRA, NDRG2, ID1

Column: supp_gr.254987.119_Supplemental_Table_S6.xlsx-Supplemental_Table_S6A-Unnamed_21
Caption: Supplemental Material
Genes (573): EIF4G2, GDI2, CUL5, FBXL4, THRAP3, TBC1D17, REPIN1, ZMYND11, ARHGEF12, CPPED1, HAPSTR1, ECPAS, FAM117B, HNRNPDL, CPEB4, OGFOD2, RBM12, NRBP1, RB1CC1, SMC3, SGMS1, ZNF787, AP4S1, GTF2E1, NR2C2, TRA2B, HPS5, KLF13, FAF1, TCF25, ST13, DEAF1, MGA, RAI1, S100PBP, KANSL1, EID1, HERPUD2, TET3, FXR1, GSPT1, FBXO11, SEPHS1, LARP4, MFF, XPO1, CCNL1, THAP1, HNRNPL, DDX5, TRIM8, GPBP1, EEF2K, RASA1, GPAM, EPM2A, MAP2K5, PIGP, INTS13, NRF1, RSBN1, RNPC3, ARFGAP2, CSDE1, USP34, NFIA, PLEKHJ1, VPS26C, AGPAT5, PPP1CB, ZNF341, DSTN, GAR1, TAB1, ZBTB44, PSME2, RNF14, RAB1B, RDX, ATP5F1A, PDIK1L, ACTL6A, EIF4B, PPP1R15B, PRMT6, SPRED2, NR1D2, ZC3H7B, U2AF2, TCF12, UBE2J2, PSMA7, SPAG7, HNRNPH1, CHD2, BTAF1, HSP90AB1, YWHAZ, RBFOX2, CETN3, NTMT1, PHIP, ARHGAP35, PUM1, SLC33A1, KLHL18, RPRD2, SRR, GPBP1L1, USP3, CDC45, RRP8, CLPTM1, CACYBP, RAC1, ZBTB38, PANK1, CRADD, PIM3, NUDT9, MRPL39, CTCF, GTF3C6, PRDM10, GABPB1, RER1, VIPAS39, STAG1, HNRNPA2B1, SMARCE1, SERBP1, DEK, VSTM2A, UBE2G1, BRF1, PAN3, NR4A3, FCHSD2, TRUB2, FAM174A, BRD2, TMTC3, OTUD4, ATF2, PER1, POLR1C, ANGEL2, ATP1B3, FAM168A, PTGR3, ARL4D, ANAPC5, RCHY1, DDX17, PHTF2, SP4, RAD54L2, CCDC47, CAND1, GSE1, FBXL3, CEP63, SHOC2, HMGN2, CLTC, SEPTIN7, SETD1B, IBA57, HMGXB4, HNRNPR, INTS14, FAXC, ZNF384, WDR75, COG4, PJA2, HDLBP, RAB10, EIF5, ZNF428, PANK2, PFN2, ATF4, SSU72, PDXDC1, SEC62, RPS26, CLOCK, CTDSP2, MAT2B, SDHAF2, WTAP, NFX1, RABL6, B3GALT6, PRKCE, ANKRD12, TDRD3, TP53, RBM26, RPS15A, USP10, BAZ1B, HNRNPA3, KLHL42, ANKS3, ANKRD40, FBXL15, CNOT2, RBM33, NUDCD3, ZBTB11, SP1, CEP57, GART, UBTD2, ZNF335, GORASP2, UBAP2L, FUS, PRELID3A, MAP2K7, TPGS1, KMT2A, CIRBP, OXSR1, IGF1R, CUL1, CDC5L, CRYZL1, CCDC50, SREK1, MLF2, STX18, HNRNPK, CHTOP, MAU2, EIF2B4, ITM2B, UNK, BRD7, JUN, PNRC2, ZC3H6, ATG4C, RBBP4, GTF2I, IRF2BP2, SLC39A7, TNRC18, GTF3C5, MORF4L1, SLAIN2, TTC9C, ZNF646, BIRC2, RUFY1, DRC9, ARID1B, ZNF398, ERH, RNF44, METTL9, NEO1, OPA1, PEX1, DEDD, UHRF2, ZBTB7A, NVL, UBLCP1, PCBP1, DCAF6, CRAT, GPATCH8, PRADC1, RAF1, ATXN2L, SLC44A1, ZDHHC17, NSMAF, PTMA, AFTPH, INO80D, LRP6, REV1, HECTD1, STIM1, KLHL9, KDM3B, JUND, SRSF3, BAG6, CPSF2, SLC43A2, WDR77, KAT6A, ZNF180, MAP3K4, ATXN7L3, ZNF687, SNW1, RNF103, MAPK14, STK35, CACUL1, ENSA, PCGF1, CAPZA1, ATP6V1A, HEXIM2, SDCCAG8, DNAJB1, C14orf93, ANP32B, SNRNP35, ARID2, TXNDC9, ANP32E, PSPH, TPR, LSM14A, ARL8A, ZBTB25, ACBD5, VAMP2, KPNB1, SRRT, RAB11FIP2, KPNA6, ZNF239, UFC1, NSD3, TAB2, NCKAP1, EPC2, JMJD6, PCID2, YPEL5, ZNF644, KAT6B, PANK4, STXBP5, SAFB2, ZNF207, WAC, MTMR10, TNPO1, TRIM44, TFAP4, ATXN7L3B, NSD1, RFX1, SRSF7, UBE2K, UBTF, MYL12A, QRICH1, MRPL40, PPP2R2A, CNOT3, PATZ1, FEM1A, ARID1A, GIGYF2, CHRAC1, CFL2, PRKAR1A, NFYC, NAA15, USP1, NAB2, PSAP, PCM1, ZC3H4, TBL1XR1, SRSF1, CWC27, RPTOR, CHMP6, TMEM168, BIRC6, LUC7L3, DIDO1, FEM1B, DUSP6, CNBP, NCLN, USP47, EP300, BCL7B, DIS3L, UBE2N, HMGN1, ATF6, NUP54, MNT, SS18, SPRED1, MARK2, ZNF143, TBPL1, SETD1A, PRP4K, BBS2, AGK, TOB2, THTPA, PHF5A, MRPL47, MMADHC, MRPS18B, MBD6, FAHD1, MAPK1, BET1L, NIPSNAP2, LAMTOR2, PEAK1, HNRNPUL1, KLF10, PPIG, KLHDC2, FEM1C, ZFAND5, CLK3, YWHAE, PNISR, IRF2, SBF2, MPDU1, PRRC2A, ATL1, MLLT10, HNRNPLL, TIMM9, CCNL2, THAP3, UBXN8, ARRDC3, AHCTF1, CBX5, SAP130, SHARPIN, AP5M1, BCL2L1, GTF3C2, PHF12, YTHDF2, PPIB, WRNIP1, AP1G1, CD47, SHLD2, EIF3D, ELK4, PUF60, FOXP1, ZNF395, PFKFB3, CTDSP1, CHORDC1, TRIP12, KDM4C, THAP4, EIF4H, SAC3D1, TRIM41, GABPA, AKAP8, CYB5D2, HEXIM1, KREMEN1, PTEN, CLASP1, GAK, PHF21A, FAM133B, U2SURP, DYRK1A, SNRNP70, WASL, CEP57L1, CGGBP1, RAD23B, SNX5, AMMECR1L, NUDT19, CPEB2, PREPL, UBE3A, AXIN2, KDM3A, RPL38, SCYL3, BRCA1, TMEM17, NDUFS7, EP400, KBTBD2, WDR12, RBM25, PNRC1, LAMTOR1, STAM2, ELAVL1, LEPROT, RNF111, MAML1, TOP2B, ASPNAT, NIPBL, MATR3, SENP6, KCTD20, UPF1, PKM, NDUFS1, ZNF580, YY1, CCDC88A, ANKRD13C, VAPA, ATL3, GIT2, EIF3E, HNRNPH3, KCMF1, DTL, EIF4A2, PIGV, ZNF446, SLC35A5, SFSWAP, BTF3L4, BTBD9, ADNP, ZFP62, IWS1, SUGP2, SETD2, HNRNPU, YOD1, SRRM1, PRDM15, NFYA, GSTZ1, MAPK6, TRRAP, NCOR1, AGFG1, RPS14, EAPP, ETF1, LEPROTL1, WDFY3, LEMD2, UBE2I, GGA3, SNRPB, FIZ1, AMFR, PTBP1, TMED10, HNRNPA0, KMT5B, UBL3, RPLP2, DLAT, CCDC124, DCAF10, HIPK3, GNB2
